Gene lists read by software from the paper's tables and supplementary files (Rummagene). Names were converted to human gene symbols, whatever the organism studied; row order is not kept.

Genes (253): FGD3, TAGLN3, GAR1, DACT1, HAS1, BMF, RSPH3, CEP85, RRAD, COL17A1, SYNC, FGD6, HEYL, DTX3L, RBP1, IFT88, INTS8, MAP7, ANKRD27, NFKBIL1, CES4A, PTGS2, HDAC9, MTARC2, ARSA, RHBDL1, ITGB4, MMP7, SMAD6, C1S, DHX34, DDX60, ZBTB35, URB2, ARHGAP25, DPP4, FGFR1OP2, ZFY, SAT1, PKN3, BNIPL, SFPQ, SCYL3, MSRB3, KIF26B, RNASEH2B, CCL2, LRIG1, UBE2J2, ZNF266, GABRA2, ARFGEF1, GUCY1A1, ZNF239, CPA6, INTS1, DSCC1, LIPG, PLAT, TERF1, CTHRC1, PGGHG, RBPMS, ZBTB44, ECI1, ST8SIA5, BRAT1, RASSF2, KPNA5, ARSG, RANBP2, THAP1, BIRC2, FAP, ROPN1, LMBRD2, KBTBD7, GRAMD1A, RCC1, KRTAP1-5, UBQLN2, FARP2, TJP2, ANAPC16, CLGN, PCDH19, ITGA6, REPIN1, BICC1, GPNMB, TARS3, OAT, CCT6B, KLHL2, KLF9, PLPP6, ST3GAL6, NNT, EXO1, FZD7, TTC21A, DMD, MSC, CSF2, SPECC1, NADK2, CBY1, NQO1, LYPD6B, SPANXB1, DRC3, CHML, CCL20, SLC16A6, ATP11C, SPRY4, C1D, PLOD2, AGO4, CLCNKA, ANKRD29, SRSF10, DOCK11, CGB1, TANK, CPEB3, CEP85L, UBA5, WWC2, NSMF, F3, DSE, STAU2, HERPUD2, P2RY11, DYNC1I1, TMEM255B, SH3RF2, VDR, MERTK, GRK6, F2RL1, SHROOM4, ZNF226, TMEM107, STC2, BCLAF3, TRIM9, SCAP, CYP1B1, PCBP4, SLC23A3, KLHL24, LMO1, TNFSF9, GPR68, DYRK1B, RPL29, GPR84, C6orf47, NME7, CFAP299, OCA2, TRAF5, CCNG2, RPS6KC1, MBNL2, SLC12A2, CDCP1, NOPCHAP1, CA5B, APOH, GJA1, HHEX, PSG7, SOCS7, ARHGAP28, BRCA2, PHRF1, N4BP2, SUN3, RAB38, ZNF333, ZMYND8, EGR2, GDF15, RANGAP1, DDX59, SLC18A1, RCN1, C1QTNF5, RBM4, EPSTI1, TXNL1, RGS2, TBC1D8B, ZNF655, GNAT2, CPNE7, GCOM1, LBR, HGSNAT, OSR1, EFCAB7, DAGLA, LTK, RGP1, MED16, RTL6, ARPC4, NPHP1, BOLA1, FMN2, KLHL13, CDK2, GASK1B, GABARAPL1, HIRIP3, RUBCNL, FBXO3, AEBP1, ASB11, BNIP3L, JPH2, KCTD12, MLLT11, TGS1, PFKFB2, IL1A, ZNF185, CREBRF, PALM, TLR6, EDN1, EGFLAM, LMO4, PCDH9, MT1X, BDNF, TAFA3, AHRR, CDC20, TIPRL, TCEAL7, HSF2BP, PLAGL1, PRR3, RNASEL, HSPG2, DDX17, ENPP5, CHST4, CTSS
Column: oncotarget-06-40998-s003.xls-Sheet1-gene_Symbol
Caption: and indirectly co-cultured U87 and U373 cells in terms of their differentially expressed genes (**Supplementary Tables S2**)

Genes (60): DLX5, SPRY4, CXCL2, PAPPA, CXCL8, NFKBIZ, ALOX5AP, ABCA1, CSF2, ABCA9, CD47, VCAM1, DUSP6, EFHD1, GLDN, FOSL1, SLC6A12, HMGA1, KRT13, JDP2, ASNS, GPER1, TXNIP, EPS8L1, DKK1, SFPQ, MAFF, CDO1, CBLN2, SERTAD4, G0S2, IL6, ETV4, IL1A, CCL2, IL1B, CA12, GDF15, FGR, RGCC, BMF, ALAD, BTG2, TGFA, PRKCZ, KRT8, PTPRE, MAP3K8, IER3, FLVCR1, VAV3, PDGFA, MYC, POFUT4, BIRC3, IL12A, IL4I1, TNFAIP3, RELB, CORO6
Column: oncotarget-06-40998.nxml--Gene_symbol
Caption: co-cultured U87 and U373 cells in terms of their differentially expressed genes (Supplementary Tables S**2**)  Differentially expressed genes of co-cultured U373 cellsIL8CSF2CXCL2GDF15IL1AIL1BCCL2IER3CA12MAFFMAP3K8TNFAIP3VCAM1IL6ASNSMYCPAPPABIRC3TGFAABCA1G0S2IL12AABCA9SLC6A12FUT11IL4I1NFKBIZFLVCR1FOSL1SPRY4RELBDUSP6JDP2PDGFADKK1ETV4HMGA1PTPRECD47SFPQALOX5APPRKCZCBLN2ALADEPS8L1SERTAD4KRT8CORO6GLDNVAV3GPERKRT13CDO1EFHD1DLX5FGRRGCCBTG2BMFTXNIP

Genes (205): IL12A, LTC4S, NANP, PRELID2, DAND5, LRP8, KCNIP4, LRRC34, ARRDC4, HTR7, ZNF385D, RGCC, NFKBIZ, F3, EFS, UTY, KRT13, INO80, BBS7, IL4I1, BIRC3, ALDH1A3, MSANTD3, CHD6, CSF2, G0S2, CEP290, ETV4, RFK, BMF, ZC3H8, DBNDD1, C5orf34, SLC25A35, ASNS, ACTG2, GDF15, MARCHF2, PIK3C2B, MAP3K8, LACTB, PTPRE, PLAU, ROPN1, LHFPL2, TRIM6, OSMR, LEO1, ARL17A, COL13A1, PTPRD, EFHD1, MN1, SHB, CXCL8, JDP2, FGF2, ALOX5AP, TENT5B, FLVCR1, AMT, CA12, NFKBIA, CELA1, PPP3CA, STX18, ADGRE1, TNIP3, KCNH2, IER3, CD70, MILR1, ZNF616, DPYD, MARCHF3, STRIP2, FGR, MAZ, POU2F2, RELB, RGMB, VSTM4, BTG2, TDP2, VCAM1, PAPPA, CCND1, CRYGS, SFPQ, MAFF, PAX6, ACAN, AKR1C2, ACACB, CCL2, IRAK2, KRT8, TNFAIP3, ZSWIM3, SLCO4A1, TCAIM, NRCAM, GPER1, TAF1D, DST, CLIC3, SAMD5, PPP1R15B, DLX1, ALAD, SERTAD4, AFTPH, TAF1A, IL6, WASHC4, FGF7, TXNIP, FMOD, PTP4A1, IL1A, HK2, KDM4C, E2F8, TMEM37, KHK, DBR1, ARHGAP4, CSF1, SAMD3, EPS8L1, DLX5, DKK1, MRPL11, SMOX, SLC6A12, MYOM1, MAPK9, ABCA1, MEF2C, BCL2, GLDN, DHX9, HDAC5, CPEB3, WDR17, FOSL1, EAPP, PMAIP1, TGFA, APOL2, ZNF280D, PDGFA, IL1B, SCML1, CST6, NUAK2, MEDAG, KIT, LRP12, CDO1, UBE3D, ZNF491, ABCA6, SCN9A, PLPP1, SPRY4, DRAM1, TEK, RCOR2, EDNRB, RNF150, FAM20C, ATP2B1, NFKB2, FOSL2, RAB11FIP1, LMO7, NUDCD1, CXCL2, STX1A, ABCA9, MYC, NTM, CSF3, HMGA1, MOB1A, ZNF555, PLAUR, CD47, VAV3, ETV5, POFUT4, SOD2, DEPTOR, SCG2, CORO6, CALCRL, EVI2B, CTSH, PRKDC, ANK2, PDE1A, PRKCZ, DUSP6, CBLN2
Column: oncotarget-06-40998-s004.xls-Sheet1-gene_Symbol
Caption: U87 and U373 cells in terms of their differentially expressed genes (Supplementary Tables S2, **S3**)

Paper: PMC4747385
